Paper: PMC9771978
Source: Rummagene, which extracts columns of genes from supplementary tables. Genes are given as human symbols even where the study used another organism, and not in the table's order.

Column: HUMU-43-1979-s002.xlsx-S11_mutations_in_DNA_damage_gen-Unnamed_6
Caption: and here http://ftp.1000genomes.ebi.ac.uk/vol1/ftp/data_collections/1000G_2504_high_coverage/1000G_698_related_high_coverage.sequence.index. Details of the 602 trios are found in Supporting Information: Table **S2**  Supporting information  Click here for additional data file
Genes (15): WRN MUS81 ATRIP POLB TOPBP1 RPA4 POLD1 MSH3 FANCA FANCF POLG POLE MSH5 RAD51 RAD18

Column: HUMU-43-1979-s002.xlsx-S15_clinical_DNVs-Unnamed_1
Genes (15): MACF1 PKHD1 ANO5 SCN2A POLG ROBO3 UNC80 MYO7A COL4A1 ZNF469 THRB PHF21A SOS1 KCND3 ERCC6
